Source: Rummagene, which extracts columns of genes from supplementary tables. Genes are given as human symbols even where the study used another organism, and not in the table's order.

Genes (24): AHR, BCL6, CDKN2A, CEBPA, CTNNB1, E2F4, FOXM1, FOXO3, GATA3, GLI1, HOXA10, IRF1, IRF7, MEF2D, MYC, NCOA3, NRIP1, POU4F1, SPDEF, SREBF1, SREBF2, STAT1, TCF4, TRIM24
Column: pone.0091376.pdf-2-D_DE17_5_Only

Paper: PMC4012993
